Source: Rummagene, which extracts columns of genes from supplementary tables. Genes are given as human symbols even where the study used another organism, and not in the table's order.

Genes (11): CCL2, CCL20, GAPDH, IL6, JAK2, MAPK8, NFKB1, S100A7, STAT1, STAT3, TUBB
Column: DataSheet1.docx-0-Target_gene_human
Caption: Click here for additional data file

Paper: PMC8111009
